Paper: PMC5364854
Source: Rummagene, which extracts columns of genes from supplementary tables. Genes are given as human symbols even where the study used another organism, and not in the table's order.

Column: mmr-15-02-0731.nxml--Gene
Caption: normal controls. The top 10 up- and downregulated DEGs and DEMs are presented in **Tables I**  Top 10 most differentially expressed genesBANPLCORRCC2ABCA11PGATSRBM3SLC18A2BANF1DNAJB6SSSCA1
Genes (8): BANF1 BANP DNAJB6 LCOR RBM3 RCC2 SLC18A2 ZNRD2
